Paper: PMC12368075
Gene lists read by software from the paper's tables and supplementary files (Rummagene). Names were converted to human gene symbols, whatever the organism studied; row order is not kept.

Column: 41598_2025_Article_15863.nxml-Table_1-p-value
Genes (10): ALB, APOB, APOF, FGB, FGG, PCSK9, PLA2G7, SERPINA7, TF, TMSB4X
